Paper: PMC8533754
Gene lists read by software from the paper's tables and supplementary files (Rummagene). Names were converted to human gene symbols, whatever the organism studied; row order is not kept.

Column: cancers-13-05138.nxml--circRNA
Caption: of these transcripts (Table S2), all but one (RTN4) were validated by Sanger sequencing (**Table 1**)  Selected and Sanger sequencing validated circRNAsARGHAP12ASXL1ATXN10ATXN10-2BACH1CBFA2T2CCDC134CDYLCORO1CFAM13BFGFR1FKBP8GAS2GLIS1GLIS2GLIS3HIPK3LPAR1LRBAMARK4OGDHRARSRHOBTB3RSRC1SFMBT2SMARCA5SMOUBXN7ZKSCAN1
Genes (27): CBFA2T2, MARK4, CCDC134, ZKSCAN1, SFMBT2, RARS1, LPAR1, CDYL, FAM13B, SMO, CORO1C, HIPK3, GAS2, BACH1, FGFR1, RHOBTB3, OGDH, ASXL1, GLIS2, ATXN10, RSRC1, GLIS3, FKBP8, SMARCA5, UBXN7, LRBA, GLIS1
